Paper: PMC12721125 (part 58 of 164)
Source: Rummagene, which extracts columns of genes from supplementary tables. Genes are given as human symbols even where the study used another organism, and not in the table's order.

Column: peerj-13-20467-s006.xlsx-c5_go_v2023_2_Hs_symbols-Unnamed_145
Genes (1124): NLGN2, IDO1, TRIM37, LRP1, CBR4, MAP1B, DIP2B, IL1B, ZYG11B, TPRKB, UTS2R, NBR1, HLA-DPB1, CFAP58, MATN1, DMC1, CCIN, PSMA2, ITGB1, MAP3K13, FBXO8, CDH24, RAD51C, RXRB, B4GALNT3, CDKN2B, ZFP36L2, PSMG2, CENPC, TNNC2, CCDC51, TSSK6, CXXC5, SLC18A3, TAX1BP1, ROCK2, MSTN, MEAF6, CHMP4A, CAB39, COPS8, HSP90AA1, TP53, DSG4, SPA17, OR2L2, NFKBIZ, FLNA, ENKD1, GBA1, COPS6, KDM2B, CACNB3, PRICKLE1, SEC23B, ASNSD1, PTEN, FUT6, CCL25, ANKRD23, GPR21, IL33, EFNA5, ELF2, UTP4, SPAG8, KCND1, SPG7, EIF2AK3, ST6GALNAC4, FUNDC2, GALNT8, TMEM9, INPP5F, KIF2B, CXCR3, SYVN1, BBS12, PRMT8, NFRKB, HDAC1, C8orf44-SGK3, HRC, SEMA6A, PRKAG3, ZIC3, STAMBP, ITGAX, SLC25A16, XRN1, SIAH2, MAPK9, HAL, HLA-DQB2, PTK2B, NPSR1, SYT4, CDK17, H3-3B, NT5E, GTF2H1, NTN1, GOLM1, PLXND1, LARP4B, F2RL1, VDAC1, CHRNA9, PGAP3, PRKCE, GDF11, SOX4, DDO, STPG1, OSMR, TBXAS1, H4C4, CNGB3, CYP8B1, PLPP1, GJA1, GRIA1, CDT1, PTPRJ, KAT5, RTN4RL1, MCM5, PRKCH, MYOC, EXTL3, PPT1, SLC6A19, HMGB2, KICS2, SLC6A5, TMBIM1, GHR, BDH2, ERLEC1, RAC1, NOS3, GAS2, SYT2, GRIN2A, UBE2C, KRTAP27-1, PRMT7, XRCC2, EPHB2, MAPK8IP2, TMEM215, ROR2, KAT2B, FBN2, GGTA1, HMGA2, MTOR, CDH10, TICRR, PTX3, AVPR1A, CASP3, MRM3, RALY, DCPS, NIBAN2, SMAD1, ISL1, SLC28A3, MYOCD, SEMA4C, SLC30A1, PGM2, IL31RA, KDM5A, CACNA1A, C8B, PAX6, MYOZ1, MAPK14, VAMP4, ATP7B, STEAP4, H4C11, TFRC, CRHR1, TAF1L, CLDN10, TET1, MYH14, MMP9, FDXR, QDPR, PSMF1, GLRA1, ITM2A, PFKFB2, RNF17, CNGA2, BNIP3, HYAL2, GRIN2B, CMKLR1, BRD4, PHOX2B, CCNT2, TTLL10, GLP1R, CD3D, BMPR1A, CST2, BANF1, CYP2C9, FUOM, RND1, MYO1G, RRAGA, VPS18, CKS1B, RAPGEF4, PLCE1, ROBO2, FBXW7, SMPD3, LATS1, MAEA, CLSTN3, CHI3L1, STIMATE, RDX, EYA3, THOC1, CCT5, MFSD2A, DNAJA3, PGD, PDXP, F9, MLLT3, FLOT2, SETMAR, TIPE3, FGL1, NEIL1, DLG1, CAPN1, CBLN1, SNX20, IFNW1, PRL, CELF4, OSBPL5, ZIC1, NEUROD1, CD63, SMARCA4, DNAJC5, FES, TUB, TGFB1, SERPINA10, MTA1, SLC51B, P2RY12, HDAC5, CD47, CLTB, SERPINF2, CNTF, KDM1A, GATA3, SCN2B, IGF1R, HM13, IFI16, CD79A, CUX2, ATP2C2, NHLRC1, C9orf72, TRPV5, SOCS4, GRIK5, FCER1A, KATNB1, FGB, BMP2K, MDK, RNF149, XXYLT1, MMP24, BRIX1, ZPBP, BUB1, MECP2, FZD1, FKBP6, SPINK2, CPNE1, SMC3, CD59, HNRNPH1, FLRT1, MIPEP, GPR107, ROCK1, CCL11, NACAD, GPR3, CAMKMT, CRB1, PPIA, PJVK, PCDHB5, FOLR2, SCN7A, GLA, MRPS16, LAMP1, FAM107A, SSTR5, CDKN2D, MYO15A, BARD1, MSMP, RFPL1, NOS2, CENATAC, CERS3, DLG5, CHAC1, EDN1, RGCC, EPO, SLC9A4, LRP6, FBXO5, ATP6V1B1, WEE2, TOM1, SNCA, CRK, EDNRA, CRIM1, MTF1, BPNT1, SIRT2, DYRK4, CDC42, RASGRF1, ITGB3, IRAK3, KMT5C, CDK5R1, EIF6, CD200, DNMBP, KCNJ10, ERMN, RNF167, RAC2, SRRM4, MTMR8, CREB1, PSG9, ENOX2, TOP2A, FMO3, SLC30A2, LATS2, NOS1AP, PPM1F, VIL1, CDC20, CHMP3, ESR1, SLC8A1, EPHB6, GPR22, CTPS2, CD40, DHX38, RNASEH2B, BCKDK, GNAI1, BOC, BCL2L15, INSC, CRHBP, EPS8L3, CTNNB1, PDGFRA, CLSTN2, EEF1E1, DIAPH2, BAK1, KLHL7, DAXX, PSPH, SLC2A1, PDE5A, BDNF, PLK2, PON1, TARS2, KLRC2, DNASE1L1, GABRG2, IL21, P4HTM, ESPL1, DOCK1, CALCA, SLC6A1, MYL3, ZFP36L1, FAM168A, ATG10, SH3RF2, RPS20, TFR2, KMT5B, NF1, RAD51AP1, CCNB3, ZDHHC6, DNAAF19, CER1, NLE1, CELSR2, TACO1, RASD2, TOR1B, SQLE, CYP11B2, CRMP1, FPGS, CHRM1, GRM5, NUMA1, SUV39H1, GRIN2D, IPO8, PAK2, LEF1, MAPK8, ASL, MX2, KIF3B, RTKN, SEMA6C, EIF4E3, SPATA2, FBXO7, FASTKD2, FGF16, FSCN1, WLS, WDR11, PTGDR, PLEKHA7, ELANE, CCL19, ENDOG, OR2B3, TBX20, SLC9C1, BRD7, TEKT3, FPR2, CYB5R3, EPS8, ST8SIA6, TRPV1, TWIST1, ENPP4, KIRREL1, WNT5A, CYBA, H3C12, VPS53, IFT81, FUS, NR2F2, FURIN, DELE1, TRIM39, NIPSNAP2, CD79B, SPRY2, STK4, NBAS, PMS2, CX3CL1, BMP6, CTSG, HDAC9, GSK3B, STMN1, CCL22, GPCPD1, GTF2B, LMTK2, TNP1, CETN3, FUT1, GJC2, RIT2, GNB3, SRPX, TRIM11, MICA, MX1, DHFR, CLSTN1, SLAMF1, CDC20B, TBR1, ATP6V0A4, BHLHA15, DAG1, FLOT1, IGF1, VPS13D, SLIT3, EXOSC9, PLCH1, PLXNA3, IL6R, WNT10B, POFUT2, SLU7, SLC47A1, MAP2K1, DLX2, KDM5B, STAT3, WNT11, FUT8, LILRB4, GCK, CEBPB, DDRGK1, SP1, CRKL, RIF1, CCDC47, SOX11, QRICH2, PLOD3, SLC37A1, THY1, BRK1, NGEF, CHRNA3, ERBB3, RAB27A, HTRA2, CXCR4, DRD4, SLX1A, IRF1, RPE65, WFIKKN2, TERF2, TLR7, MSX2, PIK3R3, APOA5, PNP, CD1B, SNAI2, PGAP2, HK1, SMAD3, SASH1, PLEKHG6, CBY1, PATL2, OR10G7, TRIM56, CDADC1, PPP2R5B, NDEL1, JAK2, OR1N2, PTAFR, NTSR1, TGFB2, IRX2, FBXL3, NDUFS2, FAS, NMUR2, VPS54, SYT7, DCAF13, MKKS, MAP1LC3A, FOXO3, MAD2L1, OR1J2, RABEP1, C3, CD74, GTPBP6, KCNE4, PAX2, KLHL10, EZR, CCDC63, CHPF, CRADD, CPLX2, JUP, CEBPA, ALG10B, SF3B4, IL2, CFLAR, TTN, RAB14, ARHGEF39, DLAT, COA8, PTCH1, PSEN1, ASPNAT, DNAI1, WIPI1, RAD51, NR1H4, HTR2B, GJB6, COL1A2, PICK1, MYC, RPS6KB1, SLC2A13, MCOLN1, SRPX2, YWHAE, GPRC5B, NCAPD2, BUB3, SLC9A5, XCL2, HTR3E, CD4, CCN3, STMN3, HIPK1, EPM2A, SLC27A6, MAPK3, MYO5A, RDH12, CNTNAP2, ITGA3, SLC39A14, DVL1, DUSP1, COL5A2, GSDMD, CDH2, PYDC1, LRRK2, SERPINB1, MLX, LRRC8C, CD164, NUF2, PARK7, PRKN, SLC6A18, MGST1, LIPI, ROR1, SLC35B2, YAP1, SLC26A6, NAT8, PRKG1, IYD, ERN2, USP18, PREX2, PHB2, ECHDC2, CPOX, SLC35A3, CD1E, HLA-E, TRIM6, ALPK2, XK, CHN1, CXCL11, LANCL2, GREM1, PHKA2, ARRB2, HLA-DRB3, CCSER2, OGT, PICALM, FOLR1, CDKN2A, SAV1, FCRL3, ATP5PD, PTPRS, ETV1, PDE4B, CFAP91, HHATL, SNX4, CHST2, BCL10, ERBIN, GNA13, CDS1, SAMD10, MYLK2, IL6, DUSP19, TRIM46, CASP1, PLPP2, LMBR1L, MTNR1B, F10, HYOU1, NOTCH4, STOM, RAPSN, SOBP, EMILIN1, HIF1A, ALDH1B1, ATP2A1, SLC6A4, MTA2, RS1, SLC6A6, ITGA8, EPHB1, GSC, CPSF2, PPP1R12A, SP6, CACNG4, TUBGCP5, CD200R1L, BCL2, RPS3, GPRC5A, IFNA4, PIAS4, SHB, CARTPT, CARS2, RHOA, SLC5A4, GFAP, SLX1B, KHDRBS3, HLA-DRB1, SLC17A3, DLGAP4, UBQLN4, LEPR, SMC6, CDK5, ATF4, HMGCS2, NUDCD2, FSTL3, PIK3C2B, IFITM2, IL4I1, VCPIP1, DDX6, NOL9, EGR3, LRRC4C, IL23A, SFRP1, WNT4, PLCG1, DDIT3, CDH19, MT-ND2, G6PD, CACNG6, SPATA7, PLA2G4A, BCS1L, PIGB, DCAF4, CBL, UBE2L3, CYP3A4, CASP8, RBBP5, FUT7, DCP1A, NSMCE1, TFB1M, ITGA5, KLHDC8B, MYO7A, PLXNB1, CCL24, BLOC1S6, DEPTOR, MARCHF8, GABRQ, NDUFS3, JUNB, MAPK8IP1, JAM3, LUC7L, EPS15, PAFAH1B1, AK5, WRAP53, UBTF, VPS4B, CARM1, TSC1, DES, SETD2, HLA-A, CTSF, CDC50A, SLC22A2, MGAT4C, ITGAV, PTGES2, SCARB2, FCHSD2, TBK1, UPP2, TIMM44, PPP1R3G, ZC3H12A, PRKAA1, DEFB114, SLC9B2, DACH1, CCNT1, CYLC1, IQGAP1, ELK1, C1QBP, PDGFB, CEP295NL, PML, COL4A3, FRMPD2, CDC25B, DYNLL1, DAB2IP, EAF2, CLEC4D, MAP6, CD46, CD84, PPP1R11, CSF3, GOLGA4, TM7SF2, CHRNA7, VEGFC, BCAN, KIF1A, DYNC1H1, CHMP7, PTGS1, CPN1, HTATSF1, RPL9, TKT, SRF, BAD, VCP, LILRB1, TMSB10, SMO, TRIM28, LAPTM5, LGALS9, TWSG1, LSM1, LIPN, SEH1L, IL12RB1, GRN, NFKBIA, NR4A1, NOX4, DDX19A, PRKCD, TRIM22, CBFB, DLG4, KCNMA1, NRP1, CALR, EPHA2, CSPG5, SLN, NET1, CRYGA, RASA4, NR5A1, BCAP31, GAS6, LRRC8D, MSX1, CIDEB, PTGER3, DYNC1I1, EPHA3, VEZF1, DLC1, TUBB8, RAB9B, GPR20, TNFAIP3, TMEM59L, CTNND2, NPPC, MIS12, CGA, CPLX3, CENPX, PLEC, LGALS3, SPHK1, EIF2AK2, KAZN, DKK1, EFCAB9, ELOC, TMOD2, F2R, CTNNA2, TREM2, CYLD, PRKD1, FGF18, KRT6A, MYD88, RAB8B, PGM5, CLP1, RAB11B, CCAR1, FITM2, MCU, NDUFAF1, HIKESHI, DDX3X, BOK, NDUFV1, SGK3, BRCA2, DTNBP1, IL18R1, HFE, NCK2, PEX26, PIK3CA, NR1H3, DAB1, PEMT, DTL, PLA2G6, ZDHHC12, RAG1, IFITM1, TERT, EFNB1, KRAS, INAVA, BMP5, STXBP3, OTX1, MIA3, LRP8, USP1, TSC2, KREMEN1, USP17L2, CD2, SVIP, OSBPL3, NOCT, SOST, MDH1, USP8, PALS1, DEFB110, NOX5, SOX5, WWOX, STX2, NCOA2, RXFP3, SELENON, RPS27L, PPARA, MAPK1, GGA1, NKX6-1, NDUFB6, THRB, TIRAP, HOXA1, PSRC1, CCDC88A, PCDHGB5, FZR1, JMJD1C, FBL, SLC7A13, ZBED3, TRIM25, ZW10, LETMD1, DBNDD2, CEBPZ, SPRY1, PPP2R5A, FDPS, RAPGEF3, INS, FOXC1, RPL15, CDH3, VEGFA, DRD2, SCYL3, DSCAM, CHMP4C, GNAQ, PRNP, ZNF559-ZNF177, USP30, ATP8B3, BFSP2, TRPM5, PINK1, KIF18A, SAMTOR, NSD2, LAGE3, TDRD12, TIAM1, TMSB15A, CCDC61, GRIK3, CEP19, CACNA1S, LACC1, CKMT2, KHDRBS1, CCDC178, PERP, SHANK2, NCAPG2, CATSPER4, CCNA2, FGF2, UBN1, TH, NRXN1, STAG1, POLR1G, PTPN11, SCIMP, ATCAY, AZU1, AURKAIP1, MEFV, BCL2L2, CPA1, IFNG, USP53, SEC13, RDH10, HDAC2, DDX41, DHX33, DHX36, RWDD1, PRDM9, SLC17A6, PARP14, VIM, PDCL3, SRPRA, SLC25A40, MRNIP, NAPEPLD, USP2, NDUFA7, TOP1, CEND1, TNC, CC2D2A, HAVCR2, MARK2, PIH1D1, KCNMB4, MAP3K15, HDAC6, ATP7A, ZNF141, PTPRA, PLPP3, SEMA3C

Column: peerj-13-20467-s006.xlsx-c5_go_v2023_2_Hs_symbols-Unnamed_146
Genes (1125): SWAP70, SLC6A2, CPA2, NODAL, CALR, DISC1, DNAAF19, LRRK2, LGALS3, WRAP53, EZR, PRKACA, FECH, NRIP1, RAB9A, TTLL11, C15orf62, VPS16, IQGAP1, NKX6-1, IPO9, MYL5, GRIN1, GML, MYO3A, MTBP, FBXO5, F2RL2, DAPK2, ROPN1, DDX46, GADD45A, COASY, BMP7, CUL3, CASP4, PVR, ENDOG, SNX5, ZMPSTE24, TMF1, PRKD1, RPEL1, MSX2, TMOD3, IGFBP3, CACNG5, PPP4R3B, GRK5, TSSK1B, SCN8A, DDX49, NPPA, MIS18A, PEX10, NAPA, STAU2, SMC6, SLC9C2, MAPK15, MTA3, PLCH2, ALPK3, VILL, CTNNA3, WNT4, TULP1, GYPA, RPL11, MYRF, FER, MICU1, OR2B6, FGL2, PTAFR, MT-ND3, FXR1, FUT1, MAP1B, EIF2B1, H4C5, MAG, OPRK1, SRD5A1, RAN, RPS6KA6, MX2, RGN, SPATA4, BTK, SPHK2, PTGES3, KCNE5, LIME1, BLM, CD80, CXCR4, CHMP4B, EIF2AK1, TRPM2, HLA-DRA, STK11, MEAF6, LALBA, NDUFB7, CDIP1, CXXC1, XCL1, USP53, MYH9, FBXW4, CXCL12, HIPK2, MEF2A, NKD2, UBE2A, EIF2AK4, LGALS9, RDH13, EFNB3, GRID2, PUM2, SOSTDC1, COL5A3, HNRNPH3, SPHK1, HLA-DMA, RAB27A, ALG11, HEG1, VIPAS39, GBA1, FDX1, MEFV, MSH2, SBF2, SMCR8, SCIMP, PGK1, ITPR1, FBLL1, LIN7A, RARA, BCCIP, ITPR3, AK6, RXFP3, EHMT2, EDNRB, GABRB1, CELSR1, C3AR1, CDO1, YWHAQ, SLC9A1, MEI4, GNAT3, C9orf72, CHRNB1, CDS2, EPHA7, GRIA1, IRX3, CD1C, ZPBP2, IRGM, CMTM3, POTEE, IL23R, LORICRIN, CCDC39, NRBF2, DGAT1, DKK3, NOTCH2, TRPV6, TGFBR2, SOCS5, SAMD4A, SF3B5, IL33, TST, SEMA7A, C1QTNF1, MAP6, GAS2L1, KCNMB4, GPER1, FZD6, IFNA5, S100A10, PRKN, MRPS17, MAP1LC3B, KIF25, DTNBP1, CHMP5, LEP, NUDT15, NDUFS3, MYOZ2, PLCG2, CEMIP, RPS21, DYNLL2, IQGAP3, RRAGB, WDR19, CACNA1B, PGAP3, SPACA3, TUT4, MME, VANGL2, VSTM4, NDP, COL27A1, UMOD, NUDCD3, THY1, JPH1, RFX3, TLCD3B, TIMM50, BCL11A, DRGX, NOLC1, FLRT2, XPOT, LUC7L2, SYNE1, DZIP1, DCAKD, DPP4, CEP350, SFRP2, LBP, TERF2IP, SLC6A11, HMOX1, SI, SLC17A7, RPH3A, RAB11FIP2, ATP8B4, KIT, ELOVL5, FBP1, FOXJ1, SERPING1, PRDX3, CC2D2A, PDE12, TNFAIP6, BRCC3, CGREF1, WNT7A, RAB3GAP1, TMEM106B, INS, EDNRA, TLR9, USP28, CSTB, CD24, ATP6V1B2, TET1, CDC34, DNAI2, PICALM, TARS3, IL22, B4GALNT4, CACNG7, FLCN, CASP8AP2, DLG1, CDK5RAP2, TRIM62, GPRC6A, ATP8A1, NEUROD1, PRRT1, SP100, GFOD2, TRPM8, PTRH1, CYP19A1, EPS8, ESRRB, MAP3K13, KAT2A, UQCRH, PEX3, NOS3, TFB2M, UBE2D1, KRT6B, VRK1, KLK6, CPS1, RUVBL2, DCAF5, DYNC1LI1, CYB5R4, TSKU, RASA1, CKS2, KLHL8, TRIM6, RHOU, LILRB4, TPCN2, KLRC3, CITED1, ZNF219, NPTX1, RPS6KA1, CLK1, SH3RF3, GRM7, MATN3, NDUFB1, IFRD1, NRARP, IRF4, SMARCA2, PTCH1, CCND2, SLC35D2, MAP3K19, PPIB, TRIAP1, PRKG1, DAXX, NOCT, TAF7, GNAT1, SZT2, CTNNB1, TRAPPC1, IGF1, PAK5, SEMA4D, CYLC2, HVCN1, MICB, DNAJA3, GLI1, IL4, ITGB3, LPCAT1, HAO1, GALNT9, MAP2K2, FBN1, CYB5R3, DHX36, CLTC, BMPR1A, LGALS9B, CDC25C, PPP3CB, SHH, GTF2A1, RORA, NLGN4X, WRN, CCDC18, TARS2, CD81, CREB1, OOEP, HIPK1, GSN, CYP4A11, NAGLU, ROR2, NEIL2, HECTD1, TNP2, PDE4C, LATS2, RAC2, MTA2, PPFIA1, DOC2A, HOOK3, RABEP2, MCU, C4A, SACK1D, PPARG, SLC47A2, RERE, USP36, GH1, KIF26A, VSIG4, CTSG, KIF2C, TANC2, DAP, FRS2, CHRNA7, GPT, STK3, GSK3B, GPI, EPB41, PAH, SLC25A17, TRIM46, HDGFL2, APOC1, SECISBP2, CHP1, DISP1, CPLX3, BRME1, PDPN, DEFB114, ZFP36L1, CARD16, GTF2H2, VCPIP1, CST3, RXRG, RGMA, LRP4, CASP7, MVB12A, CEACAM1, FZD1, PHKB, RAG2, ATM, EPHA4, EEF2K, MPL, SUOX, ASPDH, DDR1, GGTLC1, TP53, SLC17A4, KCNJ11, PCARE, SRPX2, POGLUT1, BAX, ANXA1, IFI27, OR1J4, PCDHGB6, F3, GABRG3, CDK18, POLB, CD79B, ATP4A, CDK5R1, TBX3, CHD7, JMJD6, CDC27, LCE3A, PRR7, SERPINB10, DCP1B, CCNA1, MEF2C, SPRED1, MYO5B, GP1BA, CCDC87, MAPK9, WIPI2, SMAD4, CBLB, ZSWIM2, P2RX7, HMGCR, SLC5A3, CAPN2, UNC45B, SLX1B, LARP1, RPLP0, CCND1, FGF18, WDR5, BNIP3L, RASA4B, KNTC1, HLA-DQA1, CDC23, ELF3, CCBE1, BAP1, PTBP1, MYO18A, SRF, HLA-DRB1, GABRR1, BMP6, PDPK1, ARRDC1, H3-5, HK2, EXOSC2, CTSH, CEP97, CDH11, ASB15, FLOT2, LRIG2, PKN1, SEH1L, PRKAA1, STXBP1, FOLR3, CIB2, NPR2, FGF4, TEKT4, PIGK, MAPKAP1, DOCK10, PRXL2B, FUT7, DMRT2, MAP6D1, FCER1G, NFE2L2, NQO1, PDGFB, CHRM2, SPX, ITGAV, SLC4A1, ZBTB20, LSM10, POU4F2, PFKL, CCL1, CHD4, TMC8, CD96, HTT, XYLT1, SLC7A11, EPM2A, LFNG, CRTC2, NDUFV2, NOS2, CDC42EP2, DNASE1L2, NDUFA8, DESI1, MDH1B, PAX6, CYP2D6, DHX8, CABP1, STK39, GDF9, TRPV4, PRKCI, SLC6A7, HLA-F, RAPGEF4, LAMP1, ATG101, ATP2A2, ESAM, C8G, NSUN2, CLDN11, SLC1A1, SERPINA5, SLC2A10, CDH26, PKD2, CCDC69, IDO1, DNA2, MCUB, PRND, EZH1, DEFB4A, GAL, ERBB2, PLPP4, SEPTIN14, BMP4, NT5E, INPP5J, FZD10, AVPR1B, CERT1, GLRX3, CCT6A, CDT1, CCL25, BRD7, IMP3, FABP5, TUBA1A, PDGFA, RPS7, YWHAE, TRAM1, PTGFRN, XCR1, SMAD3, GLP2R, SYT17, RBP1, DLG4, PLK4, CRHR1, PRKAA2, EREG, ERBB4, FRMPD4, KIF4A, TAF1, STARD13, CEP20, ZRANB3, NLRX1, SOD1, CPLX4, PIDD1, SLC11A2, CHRNA4, LATS1, NTF3, CDK20, ITGB1, CDH1, NCAPD3, DAPK3, CD40, H4C12, PPM1F, GMIP, KCNN1, MMP2, SMURF1, NFKB1, PTGER1, PTEN, PTPN11, DEFB118, CCNY, TAX1BP3, RAD9A, IRAK3, GCLC, GRIN2C, BEX1, CHODL, EFTUD2, MARK3, JUN, IL6ST, B2M, CFAP65, FAN1, DSP, RASGRP1, FYN, RBBP5, CRTAP, OSBPL6, SLC7A14, PGM3, VHL, PRKCZ, SAMD12, GRIN3A, SLX4, CNIH1, RNF8, SIN3A, SAA1, PRPF18, C10orf90, SLC30A3, EBAG9, FAM20C, TGFB1, CD200R1, LTF, ATP5PF, MYO1H, H1-10, TRDMT1, RXFP1, EPHB2, PIK3CB, KCNQ1, IFITM3, AVP, PLEKHG2, DIP2B, CCNB1, ITIH1, PLPP3, BOK, LBX1, DENR, SETD3, COPS7A, PADI2, THBS1, CNNM2, DNM1L, BPNT2, NCF1, KRTAP29-1, UBL4B, ASPSCR1, ULK1, STAG2, TTPA, KCND2, SEMA6D, CADPS, PSMD9, SLC37A2, ZNF580, TYROBP, SMARCB1, NRG1, SLC35B1, IL34, TPD52, PODXL, PGAP4, TLN1, MLST8, NAV2, NME2, CCT5, ZDHHC7, CPAP, DYNC1I2, MPND, NRXN3, SNX21, CCL2, USP20, CRYGB, CNTN2, ZFPM2, HLA-DRB4, INTU, SLC24A4, ATF2, KRT5, SARS1, GAPDH, NEFH, PCBP3, FOXA1, CASS4, HDGFL3, PPP1CA, ZNF24, S1PR3, NTRK2, EFHD1, KMT5C, TIAM1, UNC13B, CDKN2C, DVL2, MTR, UCHL1, BRD9, IPO5, ILK, GNB1, VPS13D, TKTL1, PABPC4, BMPR1B, SRSF1, CEP164, KBTBD13, UCP2, HCK, EFNB2, PLD1, RAB3A, MKLN1, SNAP25, MCM6, PNMT, IL1A, HOXA10, SLC29A1, RCC2, ETV2, SLC26A7, DMTN, SPAG5, LARP7, RPL17, SAR1A, F2, COPS8, PSMA5, MAT1A, RASGRF2, PARP3, SPRY2, TGFB2, MTMR9, CFAP97, CENPE, CASP3, DDX47, SREBF1, SYT3, CACNA2D1, BBS7, LAMP2, CYP1A1, PIK3R4, NFKBIB, HYAL1, COL4A5, PHF10, CEBPD, CYP1B1, CRLF3, CDH2, DCAF1, MYOD1, HTR2B, DCST1, PSMG2, HLA-G, FOS, WNT5A, MAPK3, DLD, BEX3, F11, CFTR, GAD1, KLHL22, CCL23, SMPD3, BCL2L2, LAMA2, CCNT2, KDR, CCL14, ETF1, TOP2B, PBX3, DUOX1, LRRC8D, RWDD1, PLPP2, GTPBP8, SLC2A1, NUMA1, GORASP1, VTI1A, USP50, DTX3L, SPINK4, CX3CR1, SMARCA4, TSHB, HDAC2, QARS1, THEM4, MAPT, DIAPH3, TNF, PLIN5, CDC73, DDX19B, GGA2, SLC9A5, CD63, PARP9, KANK2, TOPORS, CDK1, GNAI2, BHLHE22, TTC36, IL18RAP, STX4, WNT6, IGF2, GPIHBP1, MYD88, CENPF, SCEL, RELN, SGCE, PPP1R16B, SLC6A5, KHSRP, MIMS2, GATA1, PYCARD, CCL26, FANCM, CRYAB, BBS2, KNG1, YY1, MGLL, MS4A6A, CASC3, PARP1, CLSTN3, NCBP1, NF2, IL13, RHOB, RBM46, INHBA, CAPN11, CHPF2, ZDHHC5, PTPRE, CYLD, SCN3B, TDRD9, OR10G8, HMGB1, USP38, RPA2, PIGM, EDN1, FMR1, EMP2, FZD4, RDH16, SETD2, CSF1R, OLFM4, DAB2, PEA15, OR2L3, CD68, HHEX, BRAF, SLC25A5, NOC3L, CABS1, PDGFRB, ELAVL1, CR1, RASSF2, CALCR, DRC2, ATP6V0B, CD2, BDKRB1, NSMCE2, POP4, CD36, IGF1R, WNT16, PAFAH1B1, JAK1, SF3B3, CHST4, SLC5A9, CCDC88C, DIP2A, WDR33, PRSS41, SPINT1, FBXL4, TRIM25, DMD, PLXNA4, WNT7B, CERS4, TIMELESS, PSEN1, MTPN, PPP3CA, DNAJA4, TARM1, SSNA1, CD1B, CPT1C, NAGPA, RAD51D, DDX11, PIK3C2G, MAP3K7, SLC6A6, MAPK8, STX1A, SENP2, STX7, HAP1, MFN2, PLEKHG7, CLEC4E, ENPP1, SPN, STMN4, DDHD1, CNGA3, PTPRC, RPTOR, CHMP4C, GFER, CHMP4A, MARCHF9, TMSB15A, GPR37, PPARA, F2RL1, CPQ, RIPK3, VWA8, ALDH2, FBXL5, XDH, BCL9, YAP1, FGG, SLC9A6, CNOT1, SEC23IP, PRLHR, POSTN, NR5A1, GPR35, PNPT1, ZWILCH, FUT2, PTGS2, FBXW7, MGAT4D, PIGR, EIF4EBP1, FGF10, BAG1, TNNI1, NINJ1, FBXO9, TUBGCP6, FCRLB, MSN, THOC2, TRPC5, CCDC51, TBX6, PTPRK, BTC, LCK, MKS1, NLGN2, LRP6, SYT9, FOXC2, ST6GALNAC5, SNF8, OSBPL8, MTOR, ECHS1, ERP29, JCAD, FGF13, TMSB15B, H3C13, CD3E, SIRT4, FCGR2B, FOXO3B, CES1, LAIR1, MYO7B, ARHGEF4, VCP, MAS1, CTTN, FGF2, DYSF, RBM15, CCNF, KAT8, MYH10, CSH1, YIPF6, CSRP1, NR2F2, CORO1B, COL1A1, BICD1, ZEB2, CD226, NCAPH, GUCY2D, MAPK11, S100A8, KIF24, DLGAP5, PTGES, CD47, PLA2G4F, CINP, FLT4, PCDHB6, IER3, DAG1

Column: peerj-13-20467-s006.xlsx-c5_go_v2023_2_Hs_symbols-Unnamed_147
Genes (1111): GALR2, PDPK1, ETS1, DDR2, TRH, WNT7A, H3C1, SDCBP, ULBP1, ORAI1, PPM1E, ENC1, GAK, SLAMF6, FOXP1, H6PD, HTR2C, CYP2E1, SLX4, OSBPL8, CTNNB1, LCN1, CCT8L2, PRKCB, HBEGF, SYNPO, IQSEC1, CHRNB2, BRD4, SSX2IP, B4GALT5, CFAP97D1, FBXL5, EDNRA, INSR, TRIM60, FGF6, NCAN, NAB1, GAB1, LUC7L3, BRCA1, WNT2, PRKAA2, KCNA1, ONECUT1, RARA, ZIC3, FZD2, PIK3C2A, RAB11FIP3, SLC7A11, MYO3B, KMT2A, LAMP1, CD1D, TUBA1A, WNT10B, GPT2, SDE2, BHLHE23, NFATC2, PIGU, CBLN1, LARGE1, MDFI, C9, RTN4, WNT9B, CXCL12, CNR1, TICAM1, NTN1, DYNLRB1, TAF9, NFKBIL1, NUMB, SAR1B, RAB10, IL1B, RHBDD3, NCAPH, ENG, EIF2B2, P3R3URF, SETD4, MYO5A, KRT6C, ROPN1, CAB39, SH3BGRL, SLC4A1, OR2L5, CFLAR, CCT7, CRYGC, TSPOAP1, DOT1L, GPR37L1, ST6GALNAC6, SPACA5, GAS2L2, ATP8A2, VAT1, CD80, CNTN4, CACNA2D2, SLC2A10, DDX5, MDK, PTH, ASGR1, EPHA5, HNRNPU, PREX1, COG1, PTPN22, SLC29A1, VEGFA, RELN, TRIM26, WDR43, TMEM135, PXN, SMARCAL1, IGF2, UBL5, SYPL2, CEBPA, LRRC8A, FES, TMED2, CUEDC2, DCP2, STMND1, NCOA1, APOC2, CLNS1A, SH2B3, P3H1, PLPP5, MYL9, ENTPD7, PRDM1, EZH2, SF3B6, CENPF, CSRP2, DLG4, ZNF358, SLC22A16, PDK2, C11orf65, CARTPT, TPM1, EIF4EBP2, PLCL2, LRP5, PDE4D, NEFL, DDR1, CERS5, NCOR1, CLU, DNAI3, ZNF385A, FSHR, MAS1, CHST1, BTN1A1, STRN, CHRNA3, DUOX2, TGFB1I1, KIF3A, GNAI2, PBLD, TM9SF2, LRRK2, H4C6, CDC50A, PARK7, BNIP1, NOTCH1, CCL19, CTC1, CXCR5, RRM2B, LGALS9, EIF2AK4, GPM6B, TNFRSF11A, MYSM1, BCAP31, TNFSF18, CPEB4, LCE3B, EXOG, CD44, CYP26B1, LILRB1, ELAVL4, RAB7A, POP5, CRY1, FOXN1, F12, RPS23, PIAS1, SEPTIN4, HACD3, PPL, CEBPB, NSMCE3, PTEN, CD9, CARD19, NHERF1, CREB1, DHX9, PTK2, CD28, CEPT1, KLF10, ERCC4, CSH2, HNRNPD, MAPKAPK2, NR1D1, FLRT3, SETD2, TDRD3, SEMA6A, NDUFS4, MS4A6E, PCGF3, ZNF675, TRIM68, CITED2, DCK, CBFA2T2, CSF3, CALM1, NCR3LG1, NR3C1, CYP11B1, HOOK1, CXCL9, NTSR1, YWHAH, STK4, SPPL2A, DLG2, WDFY1, SELL, GRB2, WNT4, HINT2, TSLP, LTA, CPLX4, MYH9, ITGAV, NRP1, PRPF19, GDNF, JAKMIP1, IL4, CLK2, VPS11, HEY1, MAPK1, FCF1, NUP62, CASP9, MCM7, FANCD2, PIH1D1, CACNG8, NUDT16, PCDHB9, FPGS, VPS18, CD300A, VSIG4, FASTKD4, POU5F1, CCBE1, AK7, BMP7, CTCF, FERMT2, SEC24A, DNMBP, ESR1, ASS1, FCRL3, NCBP2, RRAGC, SCN4A, SEL1L, PRPSAP2, CACNA1C, OR10G9, CREBL2, GMNC, SEPTIN2, IGSF8, BECN2, CCNB2, CADPS2, DIP2B, DAB2IP, DCAF13, CD209, JUP, EXOSC3, KCNN1, RASGRP1, GRM1, SEMA3E, MMP12, CHGA, SYNE4, ERCC2, DGKQ, SPAG5, F2RL3, PLEKHA1, TBC1D10A, TMSB15B, PIGP, NUPR1, FBXO22, TCN1, SFN, TARM1, MFSD8, LEPR, NDUFV3, SREBF2, PSMC6, CNOT10, MC3R, EPHA7, PCDH15, NAPB, CDH3, CEP250, TIMM10, NFKBIA, LIN7B, KCNJ12, TRAF3IP2, VAPA, LARP7, ATP6V1E1, RPL18, DDX20, SEMA4F, PGK2, LGALS1, TIMM9, KLHL9, PLA2G5, IFNA6, CCL11, MLYCD, BAG3, SRD5A2, DDX47, LGALS9C, HLA-DRB5, SYT4, TOR1A, GTF2H2C, RELA, DAPK3, CERS1, DCAF6, KPNB1, MYO18A, CER1, NRBP1, NDUFB10, PRLR, DAXX, SHROOM4, BEST1, PSRC1, GP1BB, AMHR2, ZC3H12A, DKK1, KLRC4, RICTOR, CASP7, COL3A1, GCLM, NDUFB8, SLC30A4, UQCRHL, TSG101, ESPN, MICU1, CDC42EP4, CDH5, PTGS2, KDM4A, NUFIP2, NTRK1, KCND3, ATP2B4, SLC7A2, CDK5RAP2, LAMP2, TBC1D4, LRRC8E, SIRT6, HCK, PRNP, DDX3X, DLL1, DGAT2, CAPN3, NKIRAS1, SLN, TRPV2, BPIFB1, ERCC3, SPRED1, SYT2, MBOAT2, NIT2, SOD1, FAM107A, NUP155, AVPR2, SPNS2, MT-ND4, LATS2, CEBPE, ASPNAT, RPS6KA3, SRF, XRCC1, CD2BP2, NDRG4, GRIN3B, F2RL2, CCR2, RXRA, FCGR1A, XCL2, KDF1, RIMS1, MARVELD3, LATS1, NDUFA9, KRTAP3-1, FGR, FEZ1, PRKD2, SRSF10, METRNL, RORC, CDK5, IQGAP1, RAB14, CASP8, POFUT3, CD3G, EFEMP1, SLURP1, HOXB3, FBXL6, HYAL2, GRIN2D, MYOZ3, PAXIP1, DRAM1, EHMT2, TRNP1, NUTF2, ATP6V0C, BCL3, SLC6A3, RBM15B, SLC27A1, NEIL3, SH2D3C, SLC6A6, ARRDC2, PIDD1, SLC9A7, DEFB124, CZIB, GPNMB, SERPINB11, LFNG, CYB5R5, MTPN, INPP5K, JCAD, GRK2, ROPN1B, STIL, PSAP, CENPS, PRDX2, PYGB, MTA3, DLG5, HLX, PTPRO, GPSM2, VNN1, TTF2, COL2A1, STAT5A, HIVEP1, SPHK2, DSPP, PDCD6, FZD9, NME5, NAA60, IFT172, CRTC1, RPA1, LAMB1, IL23A, SAG, ATP2B1, DCN, COL6A1, EXPH5, ZFX, NEDD4, CDX2, MAP2K5, TRPC5, RASAL1, RASIP1, SCN9A, DNASE1L3, MYO5C, NR4A3, TRA2B, HERC5, KAT5, PEX12, THBS2, ZSCAN4, BID, FBXW11, ERBIN, HHIP, CCL3, ENPP1, IL7, CST4, NME8, TRPV1, THRA, KLF4, NPSR1, CLEC4G, ERBB2, UNC13B, ITGB1BP1, BRINP1, MMP14, SFI1, SOCS6, MTOR, CD83, CCL26, CHP2, GTF2A2, CXXC4, CSK, DOC2B, XYLT2, MRPS18A, STX4, RRAGA, GNAZ, HLA-G, CX3CL1, GPLD1, SPRED2, GRIPAP1, AXIN1, TSGA10, BPTF, SPATA7, MMEL1, DUSP1, FZD7, SLC43A3, NPM2, TNF, DVL1, P2RY6, AOAH, FADD, FOSL1, IFI44, PROX1, ATP4B, CLTCL1, VASP, KIF4B, IFI16, LGALS9B, PPP1R9B, MAP3K2, OR2B8, RIOK2, TLN2, CCNYL1, RAB27B, SPAG6, DRC11, BCL9L, AUTS2, CACYBP, PPARA, LYN, CHP1, KAT8, ALG12, CABP2, TRIT1, CTSS, THADA, TSSK2, PPP3CB, MTF1, RCN3, SAFB, ASXL1, PNLIPRP2, VDR, CCDC125, PGAP4, USP21, SEPTIN11, NLGN2, RSPO2, CHMP6, CDC25A, PHKG1, GBA2, EPG5, SPINK5, ARHGEF40, VSIR, KCNN2, ULK1, HNF1A, PIK3R5, CHRM3, SYNGAP1, RILP, ZNRF1, PCDHGB7, GNL1, HERPUD1, FLOT1, C2, TCF25, PTPN11, VMP1, CD1C, SHLD1, SASH1, RAD17, FBN1, SLC17A6, ITGB2, FXYD1, PTN, LPCAT2, NR4A1, DNAAF19, LIG4, ATP5PO, ZFP36, RXFP2, GSX1, BCL2L1, TUT7, RAF1, SNX4, PTRH2, OCSTAMP, DNAJB1, IRS2, SNX27, RBPJ, B4GALT1, CYP27B1, DISC1, ATG12, PGS1, PEX5, SLC7A9, CLDN12, TTLL12, CHD4, G6PD, COPS7B, LSM11, RPA4, BICD2, ERGIC2, MTA1, S100A9, PKP4, RAB9B, CENPE, HES1, BRMS1, STXBP2, ITGB3, TBC1D7, LAX1, GABRP, SLC9A6, PTGER2, RDH14, SMPD3, PID1, LGALS12, VPS4B, ATP9A, HIPK3, SLC35B2, GSTP1, FGF2, CDKN2D, GATA2, PRKAG2, SLC6A8, MSTN, BARX2, FER, LAS1L, PRKCQ, C1QTNF12, FRZB, BBC3, FUT8, NAGLU, PAM, LAMTOR1, PLN, MAPT, CCNY, NLRC3, ZNHIT1, ZMPSTE24, H4C13, MRGPRF, CDO1, PRKAA1, NMB, EGFR, DDHD2, FOXC2, HNRNPK, YEATS4, GGA3, SLC1A3, CCND2, CACNB4, GNAO1, SLC25A19, SMARCC1, RAB3GAP2, MTSS1, INS, CDC37, HMOX2, TIPIN, SCO2, TTR, PRKCH, PAX2, COL4A6, TCAF1, MBTPS2, CRABP2, PREB, MGAT5, TIGAR, VPS35, PPP3R1, GRID2IP, PIK3CD, CCIN, MTAP, CR2, ITCH, IL7R, RAG1, DNAAF2, TTLL7, FAM89B, PLPP3, DNM1, SIN3B, FXYD2, MACROH2A1, PTPRM, CHMP5, RAD9B, SAMD4B, DOCK8, ITLN1, PRKG1, SLC6A9, XRCC5, SPART, PRRT2, PLEKHN1, SPAST, IPO5, EIF4G1, PYHIN1, GHRHR, IL25, CCL24, FUNDC2, CYP4A22, PGM5, KCNG2, HMGB2, CDC42EP3, ALK, WAC, JPH2, GSG1L, SMO, CCDC181, GRIN3A, BMP5, MDH2, FARS2, IFNA2, TMOD4, UIMC1, CD40LG, MAP1LC3B2, ZDHHC8, HLA-DMB, CCDC40, EFNB3, SNCA, RPIA, FHOD1, SLC4A10, ELF4, GUCY1A1, SASS6, GGTLC2, RASGRP2, CNNM4, IRGM, EVL, SLC2A3, CHMP4B, NCF1, BUD13, ETV1, EFNA1, CDK16, NOM1, IGFBP5, TET2, CUL4A, REG1A, SLC1A1, TKTL2, IGFBP1, MEIKIN, XIRP2, SLC37A3, SF3B5, MYOG, LAMC2, DYNC1LI1, SEMA7A, IRAK1, HARS1, DNAJA3, TRIM36, RAD54B, CHRNA5, IL15, FOXN4, FANCA, MAPK3, XYLT1, UBE2L3, EED, OSR1, TBXT, MINK1, CAMK1D, MAPK14, LTF, NOX1, POTEF, IHH, ST8SIA1, C5AR1, REST, CDH12, CCDC8, SPINT2, FHOD3, CACNG7, CCDC66, UBE2J2, CFTR, TEKT5, NCAPH2, FBP1, CIB3, MBOAT7, DEPDC5, SLC6A12, IRF7, PLEK2, TSPO, GUCA1ANB-GUCA1A, GLI2, TBX5, PPARD, MUL1, LEP, ETV4, MTNR1B, DOCK11, BMPR1B, C4B, FGF10, POU4F2, SMURF2, TERT, GRIN2A, LHFPL5, DHFR, ITGB1, PTGDR, OPHN1, PTGDS, IMP4, CD81, UPF1, RPL23, GALNTL5, ECI1, POF1B, IFI35, TUBE1, GNAT2, SMARCD3, OTULIN, SMARCA4, VASH1, PDGFB, TBX18, JAK3, SHOX2, XDH, TNNI2, CPA3, ZFAND1, RHOJ, CRH, FOXA2, HLA-DRB1, SEPTIN1, CASP3, CRISP1, GABRR2, OR1K1, PDZD11, BCL2, PIK3C3, TMSB15C, CHEK1, SLC6A7, GPER1, CNGA4, CLOCK, JAGN1, STRAP, NOG, RLN2, CENPU, MEF2C, CRIPT, NSF, ATG13, CD200R1L, KMT5A, BBS4, NPY5R, RAB21, MAP9, CCL20, SNX10, SHH, PPARGC1A, WNT7B, CAV1, TFG, HAS2, FIS1, IQGAP2, GATA3, IL6, SORL1, CIB1, COBL, CFAP69, TBXAS1, CDC42, PAFAH2, FCER2, POLL, PDE1B, CDH20, GPR4, KLHL22, STATH, CDKN1B, PPP1R35, MAP2, PSMB1, ITGAX, MYL12A, CTSH, RAC1, OR1Q1, ATP2A3, IL12B, FGFR1, FDXR, SVIL, BRD8, NOTUM, USP47, DBI, RSAD2, BGLAP, HAO2, HLA-DQA2, DDA1, DMAC2L, DMPK, GAPDH, EPS8, TSPAN12, CBLC, CEACAM20, OSBPL7, MAT2A, ZWINT, EP300, MGST2, PEG3, THOC3, NF2, HOXA13, ZRANB1, BCL11B, DET1, KDM1A, CEP41, HAP1, RGN, SLC17A8, GAD2, BPGM, EDN1, EIF2B1, COQ10A, MARK1, ZNF488, CD74, RAB11FIP5, SSB, CD5, GAS6, RARB, SRSF6, BMX, NPHP1, KCNQ1, CD68, KIF18A, CDK2, CCNB1IP1, UBAP2L, H3C14
